Gene lists read by software from the paper's tables and supplementary files (Rummagene). Names were converted to human gene symbols, whatever the organism studied; row order is not kept.

Genes (7): C5, C3, C9, C4A, C7, C6, C2
Column: antioxidants-06-00013.nxml--Compound
Caption: The structures of the organoselenium compounds 1–4 and organotellurium compounds 5–9 are shown in **Table 1**  Structure and origin of tested compoundsC1C2C3C4C5C6C7C8C9

Paper: PMC5384176
